Source: Rummagene, which extracts columns of genes from supplementary tables. Genes are given as human symbols even where the study used another organism, and not in the table's order.

Genes (10): DHX8, TTF2, NPR2, BHLHE41, RBPMS2, ZNF691, LSM10, TAF12, SRBD1, ZNF532
Column: gkaf568_supplemental_file.pdf-4-3_UTR_reporter_gene

Paper: PMC12207410
